Paper: PMC7160326
Gene lists read by software from the paper's tables and supplementary files (Rummagene). Names were converted to human gene symbols, whatever the organism studied; row order is not kept.

Column: fendo-11-00165.nxml--Gene
Caption: that are directly involved in one of the WNT signaling pathways. As shown in **Table 1**  Overview of the main skeletal dysplasias caused by mutations in genes involved in WNT signalingEXTRACELLULAR MODULATORSWNT1WNT3WNT5AWNT6WNT7AWNT10BSOSTGrem1sFRP4GPC4GPC6RSPO2(CO-)RECEPTORSFZD2ROR2LRP5LRP6LRP4INTRACELLULAR REGULATORSDVL1DVL3NXNRAC3APC2AMER1PORCN
Genes (22): NXN RSPO2 WNT1 WNT3 WNT7A FZD2 DVL1 LRP5 APC2 WNT10B WNT6 RAC3 LRP6 DVL3 WNT5A ROR2 GPC4 PORCN SOST AMER1 LRP4 GPC6
